Source: Rummagene, which extracts columns of genes from supplementary tables. Genes are given as human symbols even where the study used another organism, and not in the table's order.

Genes (14): CREB1, UBB, CAV1, HDAC9, HDAC1, HDAC3, PRKCD, EP300, TP73, HDAC4, ATF4, ABL1, HDAC2, CREBBP
Column: oncotarget-06-27227-s010.xlsx-direct_interactions-Pathway_component_gene
Caption: molecular interactions that link the pathways with related drug targets, for all tested drugs (**Supplementary Dataset 12**)

Genes (8): HDAC1, HDAC2, HDAC3, ARHGAP24, HDAC9, EP300, CREB1, HDAC4
Column: oncotarget-06-27227-s010.xlsx-direct_interactions-Pathway_component_protein
Caption: molecular interactions that link the pathways with related drug targets, for all tested drugs (**Supplementary Dataset 12**)

Genes (5): FLT1, FLT4, PDGFRA, FASN, PDGFRB
Column: oncotarget-06-27227-s010.xlsx-direct_interactions-Drug_target
Caption: molecular interactions that link the pathways with related drug targets, for all tested drugs (**Supplementary Dataset 12**)

Genes (50): BCL2, PPP2CA, AKT1, HDAC4, CLOCK, BHLHE40, CHST2, HDAC1, HDAC3, CTBP1, EP300, JUND, WWP1, AKT2, FOS, PIK3CA, KPNB1, TP53, TRAF2, FOSL1, TRAF6, HSP90AA1, BMAL1, JUN, GADD45A, MAPK14, NFKB1, TGIF1, CTNNB1, CREB1, HDAC8, UBB, PIKFYVE, PDPK1, BRAF, CTBP2, SUMO1, ATF2, AR, GTF2F2, JAK3, SP1, ABL1, CDC37, CD40LG, MTOR, ATF3, PIK3R1, CAV1, SRF
Column: oncotarget-06-27227-s010.xlsx-non-direct_interactions-Pathway_components_gene
Caption: molecular interactions that link the pathways with related drug targets, for all tested drugs (**Supplementary Dataset 12**)

Genes (41): GRK5, SPRY2, PPARA, MYC, KAT2B, FGF1, SOX9, PTEN, FGF2, STAT1, MMP2, PRRT2, ETS1, CD44, HDAC1, SOX2, STAT3, EGFR, ARHGAP24, FKBP5, PRKCG, HDAC2, PDIA3, MMP9, TIMP3, HDAC3, KCNH2, PRKCA, HDAC4, ETV2, FGFBP1, EGR1, PAK1, PTK2, LRP6, ETS2, PTPN6, KLF5, HIF1A, NFYA, TRAF2
Column: oncotarget-06-27227-s010.xlsx-non-direct_interactions-Mediator_protein
Caption: molecular interactions that link the pathways with related drug targets, for all tested drugs (**Supplementary Dataset 12**)

Genes (9): FLT4, FASN, ITK, FLT1, FGF1, RET, FGFR1, PDGFRA, PDGFRB
Column: oncotarget-06-27227-s010.xlsx-non-direct_interactions-Drug_target
Caption: molecular interactions that link the pathways with related drug targets, for all tested drugs (**Supplementary Dataset 12**)

Paper: PMC4694985
